Paper: PMC11408250
Source: Rummagene, which extracts columns of genes from supplementary tables. Genes are given as human symbols even where the study used another organism, and not in the table's order.

Column: 41380_2024_Article_2482.nxml-Table_1-Experiment_1
Genes (6): SLC25A4 ATP1B1 MAP1A SORBS2 SHANK2 ATP1A1

Column: 41380_2024_Article_2482.nxml-Table_1-Unnamed_2
Genes (25): CEP170 MAP2 DBN1 MAP1B RPL29 RPL8 LIMA1 SCYL2 PPP1R9B CAPZB PPM1B EIF4B PSMD2 MTCL3 GAPDH TRIOBP KCTD5 PPP1R12B VIM FLNA MYO18A ANK2 PRMT5 PRPF31 CAPZA2

Column: 41380_2024_Article_2482.nxml-Table_1-Unnamed_4
Genes (27): EIF4B DPYSL3 CTNND2 SRRM2 HDAC6 CAPZA2 JAK1 MYO18A KCTD5 PRMT5 MTCL3 ZC2HC1A MAP2 PPP1R9A FUS SIPA1 PPM1B RPL8 THRAP3 MAP1B SPTBN1 MYH14 CRMP1 GAPDH ACTN1 ABLIM1 ATP5F1A

Column: 41380_2024_2482_MOESM4_ESM.xlsx-Sheet1-Unnamed_1
Genes (20): MAP1B ATP1A1 SPTBN1 FLNA VIM FUS SCYL2 MYH14 SLC25A4 ACTN1 LIMA1 TRIOBP ANK2 ATP1B1 SHANK2 ATP5F1A PRPF31 JAK1 HDAC6 CTNNA2

Column: 41380_2024_2482_MOESM5_ESM.xlsx-Sheet1-Supplementary_Table_4
Genes (235): CDK13 DYNC2I1 SHROOM2 ARHGAP21 RIOK2 NRP1 MYO18A MAST2 ANPEP LLGL2 KIF4A CTNNA2 KIFC3 PRRC2B ASCC3 RYK ANKRD26 UACA HDAC2 TSLIG3A PPP1R12B CKAP4 PTPN14 RACK1 MELK EPB41L5 SORBS2 CMAS OSBPL7 TIAM1 MAP2 PRKCI TEDC1 THRAP3 RCOR1 ACTN1 MYH14 CYFIP2 CAMSAP1 CDK5RAP2 NHSL1 SPAG5 HERC2 CLASP2 ARHGEF40 CC2D1A NEDD1 CLASRP CBX4 DOCK7 CSNK1E DPP4 KDM1A NEURL4 MTCL2 IFITM1 CDH2 KIFC1 TRIM3 ABI2 FLNA SNX9 GJA1 AURKB KIF18A JAK1 PARD3 SLC25A4 PPIG ARHGAP23 SYNE2 RHOB MYO9A AGAP1 CAPZB RTKN TJP1 LIMA1 ATP1B1 PCDHGB1 CLASP1 KCTD5 INCENP GABRA1 GTPBP2 TANC2 IPPK CLK3 RAI14 UPF2 CRMP1 CENPV AFDN PCDH12 HDAC6 DAB2IP SACK1B AHNAK CDK12 CEP170 MAP7 PXDN EPB41L4B RAB11FIP2 SHB MAGI1 ARHGEF2 OSBPL3 CYFIP1 DPYSL3 MARK2 ANLN SHANK2 PPP1R9B PPP1R9A TMPRSS11B PCNT NONO PLCD3 LUZP1 GNL3L SPTAN1 KIF1C CAPZA2 KIF14 MAP1A ANK2 MTMR1 PPAN PHLDB2 MAP1B SBF1 GTPBP1 TANC1 PSMD2 RICTOR TRIP12 KIF7 CTNND2 MAP4K4 RET PKP3 MOGS PKP2 OBSL1 GAPDH CENPE GOLGA2 WDR46 GLYR1 SPTBN1 MARK3 PNPLA6 PRMT5 USP6NL ATP1A1 DEPDC1B SGPL1 DVL3 WASF2 CTNNB1 USP43 MYO6 TAOK2 GPATCH1 ABLIM1 PTPN13 PRPF31 SPSB4 FHOD1 PCDH10 SCYL2 EIF4B CIT GTSE1 LLGL1 MACF1 TJP2 MAP7D1 OSBPL6 RACGAP1 SPOUT1 SRF SYDE1 CAMSAP3 CKAP2L MYO9B SHROOM3 PHRF1 HERC5 WDR6 PLEKHA5 DLG5 TMPRSS4 PCDH19 DVL1 PRC1 FHL1 FXR2 TRIOBP CEP170B DST AKAP17A RPL29 CAAP1 PCDH17 SUN2 CEP131 COBL RPL8 PPM1B VIM ATP5F1A RASAL2 PPFIA1 MTCL1 LPAR1 KIF2A SRRM2 SIPA1 NUMB TRIM66 MTCL3 CAPZA1 DBN1 PLK1 FXR1 NKAP ZC2HC1A KIF23 PKN3 FUS OTUD4 CACTIN KIF1B
